Paper: PMC7377146
Source: Rummagene, which extracts columns of genes from supplementary tables. Genes are given as human symbols even where the study used another organism, and not in the table's order.

Column: ol-20-02-1695.nxml--Gene_symbol
Caption: genes. The names, coded proteins and functions of these hub genes are presented in **Table II**  Function of eight hub genesCCNB1CDK1BUB1BCDC20CCNA2UBE2CZWINTNUSAP1
Genes (8): UBE2C CCNB1 BUB1B CDC20 CCNA2 NUSAP1 ZWINT CDK1
